Paper: PMC13503743
Source: Rummagene, which extracts columns of genes from supplementary tables. Genes are given as human symbols even where the study used another organism, and not in the table's order.

Column: 41467_2026_75742_MOESM1_ESM.pdf-7-Unnamed_0
Genes (6): FLOT1, PCSK9, RPL15, TMEM192, TSPAN8, YES1

Column: 41467_2026_75742_MOESM1_ESM.pdf-7-Unnamed_3
Genes (8): ANXA2, ARL6IP5, CD9, DMXL2, MFGE8, RALA, TSPAN9, UBR5

Column: 41467_2026_75742_MOESM1_ESM.pdf-7-YBX1_ATG7-WT_ATG9A-WT
Genes (7): ARL8B, ATP6V0A1, DNM2, FTL, HNRNPK, TAX1BP1, TFRC

Column: 41467_2026_75742_MOESM1_ESM.pdf-7-BAG6
Genes (9): FTH1, HGS, HSP90AB1, ISG15, STEAP3, SYNCRIP, TMEM106C, UBA2, VCP

Column: 41467_2026_75742_MOESM1_ESM.pdf-8-SLC16A1
Genes (8): BAG6, GABARAPL2, MAP1LC3B, NBR1, PACSIN3, STX7, SYNGR2, YKT6

Column: 41467_2026_75742_MOESM1_ESM.pdf-8-Unnamed_1
Genes (8): CALCOCO2, DMXL2, FTH1, FTL, HTRA1, NCOA4, SORL1, SQSTM1

Column: 41467_2026_75742_MOESM1_ESM.pdf-8-CTSD_ATG7-WT
Genes (9): LYN, OTUB1, PSMA2, RMND5A, SEC31A, SEPTIN2, UBA1, UBR4, VAPA

Column: 41467_2026_75742_MOESM1_ESM.pdf-8-HGS
Genes (11): ACSL4, ANKFY1, ATP6V0A1, EPHB2, ISG15, SCAMP3, SMURF1, TFRC, TMEM106C, VCP, YBX1

Column: 41467_2026_75742_MOESM1_ESM.pdf-10-Target
Genes (5): ATG2A, ATG2B, ATG7, ATG9A, RB1CC1

Column: 41467_2026_75742_MOESM1_ESM.pdf-12-Target
Genes (7): ACSL4, ACTB, DGAT2, ELOVL2, PISD, SGMS2, SMPD1

Column: 41467_2026_75742_MOESM3_ESM.xlsx-Supplementary_Data_1-Supplementary_Data_1_EV_proteomic_analysis; 41467_2026_75742_MOESM3_ESM.xlsx-Supplementary_Data_1-Unnamed_5; 41467_2026_75742_MOESM3_ESM.xlsx-Supplementary_Data_1-Unnamed_10; 41467_2026_75742_MOESM3_ESM.xlsx-Supplementary_Data_1-Unnamed_15; 41467_2026_75742_MOESM3_ESM.xlsx-Supplementary_Data_1-Unnamed_20; and 2 more
Genes (1721): A4GALT, AARS1, AASDH, ABCB6, ABCC1, ABCC3, ABCE1, ABCF1, ABI2, ABI3BP, ABRAXAS2, ACACA, ACAN, ACHE, ACKR3, ACLY, ACO1, ACOT7, ACP2, ACSL4, ACTBL2, ACTL6A, ACTN4, ACTR1A, ACTR2, ACTR3, ADAM10, ADAM12, ADAM9, ADAMTS1, ADAMTS13, ADGRE5, ADGRG1, ADH5, ADIPOR1, ADK, ADRM1, ADSS2, AEBP1, AGL, AGRN, AGTRAP, AHCY, AHCYL1, AHNAK, AIMP1, AIMP2, AKR1A1, AKR1B1, AKR1C2, AKR1C3, AKR7A2, ALCAM, ALDH16A1, ALDH2, ALDH3A1, ALDH9A1, ALDOA, ALDOB, ALDOC, ALOX12, ALPL, ALPP, AMIGO2, ANAPC1, ANAPC7, ANGPT1, ANGPTL2, ANGPTL3, ANKFY1, ANKH, ANO6, ANOS1, ANP32E, ANPEP, ANTXR1, ANTXR2, ANXA1, ANXA11, ANXA2, ANXA3, ANXA4, ANXA5, ANXA6, ANXA7, ANXA8L1, AOC1, AP1G1, AP2A1, AP2B1, AP2M1, AP2S1, APEX2, APLP2, APMAP, APOB, APOC2, APOC3, APOM, APP, APRT, ARCN1, ARF3, ARF4, ARF5, ARF6, ARHGAP1, ARHGAP20, ARHGDIA, ARL1, ARL6IP1, ARL6IP5, ARL8A, ARL8B, ARPC3, ARPC4, ARRB2, ARRDC1, ARRDC3, ASAP2, ASNS, ASS1, ATG9A, ATIC, ATL3, ATP13A3, ATP1A1, ATP1B1, ATP1B3, ATP2B1, ATP2B4, ATP2C1, ATP5F1B, ATP6AP1, ATP6V0A1, ATP6V0C, ATP6V0D1, ATP6V1A, ATP7B, ATRN, ATRX, ATXN10, ATXN2L, AXL, B2M, B4GALT1, B4GAT1, BAG2, BAG6, BANF1, BASP1, BCAM, BCAP31, BGN, BIRC6, BLVRB, BMP1, BPNT2, BRCA2, BRIP1, BRIX1, BRK1, BROX, BSG, BST2, BTBD8, BUB3, BZW1, C1GALT1, C1QTNF1, C1QTNF3, C1QTNF6, C1R, C1orf21, C1orf56, C3orf62, C4A, C5, C5orf15, C6, C8B, CA12, CA9, CAB39L, CACNA2D1, CACYBP, CAD, CALCOCO2, CALD1, CALM3, CALR, CALR3, CAMK2D, CAND1, CAND2, CAPN2, CAPN5, CAPNS1, CAPRIN1, CAPZA1, CAPZB, CARM1, CAV1, CBR1, CCAR2, CCDC138, CCDC80, CCDC90B, CCL5, CCN1, CCN2, CCPG1, CCT2, CCT3, CCT4, CCT5, CCT6A, CCT6B, CCT7, CCT8, CD109, CD151, CD276, CD320, CD36, CD44, CD46, CD47, CD55, CD58, CD59, CD63, CD70, CD81, CD82, CD83, CD9, CD99, CD99L2, CDC16, CDC23, CDC27, CDC42, CDC50A, CDCP1, CDH13, CDH2, CDIP1, CDK1, CDKN2A, CDR2L, CEP44, CFAP100, CFAP299, CFD, CFL1, CHD4, CHMP1B, CHMP2A, CHMP4B, CHMP5, CHST14, CHST3, CHSY3, CILP2, CKB, CLCN3, CLCN7, CLDN1, CLDN6, CLDND1, CLEC11A, CLIC1, CLIC4, CLIC6, CLIP1, CLN3, CLTA, CLTB, CLTC, CNOT1, CNP, COL10A1, COL11A1, COL12A1, COL14A1, COL15A1, COL18A1, COL21A1, COL25A1, COL2A1, COL4A1, COL4A2, COL4A3, COL4A6, COL5A1, COL6A1, COL7A1, COLEC10, COLGALT1, COPA, COPB1, COPB2, COPE, COPG1, COPS5, COPS6, CORO1A, CORO1C, COTL1, CP, CPA6, CPD, CPM, CPNE1, CPNE3, CPNE8, CRIM1, CRLF1, CRTAP, CRYZ, CS, CSDE1, CSE1L, CSNK1G1, CSNK1G3, CSNK2A1, CSNK2A2, CSNK2B, CSPG4, CSRP1, CSTF2, CTNNA1, CTNNA2, CTNNB1, CTNND1, CTPS1, CTSA, CTSC, CTSD, CTSF, CTSZ, CUL4A, CXADR, CXCR4, CYB561A3, CYB5R3, CYFIP1, CYSRT1, CYSTM1, DAB2, DAG1, DAGLB, DARS1, DBNL, DCBLD1, DCD, DCN, DCTN1, DCTN2, DDAH2, DDB1, DDX17, DDX20, DDX21, DDX39B, DDX3X, DDX46, DDX5, DELE1, DERA, DHX15, DHX9, DIAPH1, DIP2B, DIPK2A, DKC1, DLG1, DMBT1, DMXL2, DNAH1, DNAJA1, DNAJA2, DNAJB1, DNM1L, DNM2, DPYSL2, DPYSL3, DRG1, DSG2, DSP, DSTN, DYNC1H1, DYNC1I2, DYNC1LI1, DYNC1LI2, DYNLL2, EBP, ECE1, ECPAS, EDC4, EDF1, EDIL3, EEA1, EEF1B2, EEF1D, EEF1E1, EEF1G, EEF2, EFEMP1, EFTUD2, EGFR, EHD1, EHD2, EHD3, EHD4, EIF2B3, EIF2S1, EIF2S2, EIF2S3, EIF3A, EIF3B, EIF3CL, EIF3D, EIF3E, EIF3F, EIF3G, EIF3H, EIF3I, EIF3K, EIF3L, EIF3M, EIF4A1, EIF4A3, EIF4E, EIF4G1, EIF5, EIF5A, EIF5B, ELP1, EMG1, EML2, EMP3, EMSY, ENG, ENGASE, EPB41, EPB41L1, EPHA2, EPHA5, EPHA7, EPHB2, EPHX1, EPPK1, EPRS1, EREG, ERGIC1, ERGIC2, ERGIC3, ERP44, ETFB, EWSR1, EXOC2, EXT1, EZR, F2RL3, F3, FABP1, FABP5, FAM234A, FAM3A, FAM3C, FAP, FARSA, FARSB, FASN, FAT1, FAT3, FAU, FBF1, FBLL1, FBLN2, FBLN5, FBN1, FBN2, FBN3, FBXO11, FERMT2, FERMT3, FGD3, FGF2, FGFBP1, FGFBP3, FHL1, FKBP1A, FKBP4, FLII, FLNA, FLNB, FLNC, FLOT1, FLOT2, FMNL1, FMNL2, FNBP1, FOLR1, FRAS1, FRYL, FSCN1, FSIP2, FST, FTH1, FTL, FUCA2, FUS, G3BP1, G6PD, GABARAPL1, GABARAPL2, GAK, GALK1, GALNT1, GALNT2, GALNT7, GANAB, GAPDH, GAPVD1, GAR1, GARS1, GART, GAS1, GBA1, GCN1, GDI1, GDI2, GEMIN4, GEMIN5, GFPT1, GFUS, GGH, GGTLC2, GID8, GINM1, GJA1, GLA, GLB1, GLG1, GLIPR2, GLMP, GLT8D1, GMFG, GMPS, GNA11, GNA13, GNAI1, GNAI2, GNAI3, GNAQ, GNAS, GNAZ, GNB1, GNB2, GNB4, GNG11, GNG12, GNG2, GNG5, GNPNAT1, GOLGA7, GOLIM4, GOLM1, GOLM2, GOLPH3, GOPC, GORASP2, GOSR1, GP1BB, GP9, GPC1, GPHN, GPM6A, GPR107, GPRC5A, GPX3, GRB2, GREM1, GRIK2, GSPT1, GSTA1, GSTA3, GSTA5, GSTM3, GSTP1, GTF2I, GTF3C1, GYS1, H1-0, H1-1, H1-10, H1-2, H1-4, H1-5, H2AC20, H2AC21, H2AZ2, H2BC12L, H2BC21, H3-3A, H3-7, H3C1, H3C15, H4C1, HAPLN1, HBA1, HDAC2, HDGF, HECTD3, HEG1, HEXB, HFE, HGS, HGSNAT, HINT1, HLA-A, HLA-B, HLA-C, HLA-E, HLA-G, HMGA1, HMGCLL1, HNRNPA1, HNRNPA2B1, HNRNPA3, HNRNPC, HNRNPD, HNRNPDL, HNRNPF, HNRNPH1, HNRNPH2, HNRNPK, HNRNPL, HNRNPM, HNRNPR, HNRNPU, HNRNPUL2, HP1BP3, HPCA, HPD, HS3ST1, HS6ST2, HSF2BP, HSP90AA1, HSP90AB1, HSP90B1, HSPA13, HSPA1B, HSPA4, HSPA5, HSPA8, HSPA9, HSPB1, HSPD1, HSPG2, HSPH1, HTATIP2, HTATSF1, HTRA1, HTRA3, HUWE1, HYOU1, IARS1, ICOSLG, IDH1, IER3IP1, IFIT1, IFIT2, IFIT3, IFITM3, IFNGR1, IGF2, IGFALS, IGFBP7, IGLL5, IGSF10, IGSF3, IGSF8, IHH, IL13RA1, IL1RAP, IL6ST, IL7R, ILF2, ILF3, ILK, IMPDH2, INPP5B, IPO11, IPO5, IPO7, IQGAP1, ISG15, ISLR, IST1, ITCH, ITGA1, ITGA11, ITGA2, ITGA2B, ITGA3, ITGA5, ITGA6, ITGAV, ITGB1, ITGB3, ITGB4, ITGB5, ITIH2, ITM2B, JAK1, JCHAIN, JTB, JUP, KARS1, KCMF1, KCNN4, KDELR2, KHDRBS1, KIAA0040, KIAA0319L, KIAA2013, KIDINS220, KIF15, KIF19, KIF20A, KIF5B, KIRREL1, KLC1, KLHL13, KLHL25, KPNA2, KPNB1, KPRP, KRABD2, KRAS, KRTDAP, KTN1, KYNU, L1CAM, LAMA1, LAMA2, LAMA3, LAMA4, LAMA5, LAMB1, LAMB2, LAMC1, LAMC2, LAMP1, LAMP2, LAMTOR1, LAMTOR2, LAMTOR3, LAP3, LAPTM4A, LAPTM4B, LARS1, LASP1, LCAT, LCP1, LDHA, LDLR, LGALS1, LGALSL, LGR4, LHFPL2, LIMS1, LIN7C, LMAN1, LMAN2, LMBRD1, LMBRD2, LMNA, LMNB2, LNPEP, LOXL2, LOXL4, LPAR1, LPL, LRBA, LRP1, LRP11, LRP8, LRRC57, LRRC8A, LTA4H, LTBP1, LTBP2, LTBR, LUC7L2, LUC7L3, LYN, M6PR, MACROH2A1, MAEA, MAMDC2, MAN1A1, MAN1B1, MAN2A1, MAP1B, MAP1LC3B, MAP4K4, MAPK1IP1L, MAPK6, MAPRE1, MAPRE2, MARCKS, MARCKSL1, MARS1, MASP1, MASP2, MAT2A, MATN2, MATR3, MBTD1, MCAM, MCM2, MCM3, MCM4, MCM5, MCM6, MCM7, MDK, ME1, MED20, MEGF10, MET, METRNL, METTL16, MFAP2, MFGE8, MFSD1, MFSD11, MFSD12, MGAT2, MGST1, MICB, MIF, MINAR1, MMP2, MMP9, MOB1B, MPZL1, MRC2, MSN, MTA2, MTAP, MTHFD1, MTOR, MTPN, MTREX, MUC1, MUC16, MUC5AC, MVB12A, MVP, MXRA5, MYADM, MYBBP1A, MYCBP2, MYH10, MYH14, MYH9, MYL12B, MYL6, MYO1A, MYO1C, MYO1E, MYOF, MYOT, NAA15, NAA50, NACA, NAMPT, NANS, NAP1L1, NAP1L4, NAPA, NARS1, NBPF12, NBR1, NCAPD2, NCAPG2, NCBP1, NCKAP1, NCOA4, NCR3LG1, NCSTN, NDFIP1, NDFIP2, NDRG1, NECTIN2, NEDD1, NEDD4, NEGR1, NHERF1, NHERF2, NIBAN2, NID1, NID2, NIN, NME1, NMT1, NMU, NNMT, NONO, NOP2, NOP56, NOP58, NOTCH1, NOTCH2, NOTCH3, NOTCH4, NPC1, NPM1, NPR3, NPTN, NQO1, NRAS, NRP1, NRP2, NSUN2, NT5C3A, NT5E, NTN4, NUCLEOLIN, NUDC, NUMA1, NUTF2, OGN, OIT3, OLA1, OLFM1, OLFML2A, OLFML3, OLR1, OMD, OR1M1, OR5K3, OR7D2, OSMR, OSTM1, OTOL1, OTUB1, OXCT1, OXSR1, P3H1, P3H4, P4HA1, P4HA2, P4HB, PA2G4, PABPC1, PACSIN3, PAF1, PAH, PAICS, PAIP1, PANX1, PAPLN, PAPPA, PARK7, PARP1, PARP4, PARVB, PCBP1, PCBP2, PCDH12, PCDH7, PCDHGC3, PCNA, PCNT, PCOLCE, PCSK9, PCYOX1, PCYOX1L, PDCD6, PDCD6IP, PDCL3, PDE2A, PDGFC, PDIA3, PDLIM5, PEBP1, PEF1, PEPD, PFAS, PFKL, PFKM, PFKP, PGAM1, PGAM4, PGD, PGK1, PGLYRP2, PGM1, PGRMC2, PHF3, PHGDH, PHKA2, PHKB, PI4K2A, PIGN, PIK3C2A, PIP4P1, PKM, PLA1A, PLA2G10, PLA2G2D, PLA2G4A, PLA2G7, PLAUR, PLD3, PLEC, PLEK, PLEKHB2, PLOD1, PLOD2, PLOD3, PLPP2, PLPP3, PLSCR1, PLSCR3, PLTP, PLVAP, PLXDC2, PLXNB2, PNP, PODXL, POGLUT1, POLR1A, POLR1C, POLR2A, POLR2B, POLR2C, POLR2H, POLR3A, POLR3B, POLR3E, PPA1, PPARD, PPIA, PPIB, PPIC, PPIE, PPP1CA, PPP1CB, PPP2CA, PPP2R1A, PPP2R2A, PPT1, PRDX1, PRDX2, PRDX4, PRDX6, PRG4, PRKACA, PRKAR1A, PRKAR1B, PRKAR2A, PRKCB, PRKDC, PRMT1, PRMT5, PRNP, PROM1, PROM2, PRP4K, PRPF19, PRPF40A, PRPF8, PRPS2, PRSS21, PRSS23, PSAP, PSAT1, PSCA, PSEN2, PSMA1, PSMA2, PSMA3, PSMA4, PSMA5, PSMA6, PSMA7, PSMB1, PSMB2, PSMB3, PSMB4, PSMB5, PSMB6, PSMB7, PSMB8, PSMB9, PSMC1, PSMC2, PSMC3, PSMC4, PSMC5, PSMC6, PSMD1, PSMD10, PSMD11, PSMD12, PSMD13, PSMD14, PSMD2, PSMD3, PSMD4, PSMD5, PSMD6, PSMD7, PSMD8, PSMD9, PSME3, PTBP1, PTGES3, PTGFRN, PTGR1, PTK7, PTP4A1, PTPRC, PTPRD, PTPRF, PTPRJ, PTPRK, PTPRS, PTPRZ1, PTTG1IP, PTX3, PUM3, PURA, PURB, PVR, PXDN, PYCR3, PYGB, PYGL, QARS1, QSOX1, QSOX2, RAB10, RAB11B, RAB13, RAB14, RAB18, RAB1A, RAB1B, RAB21, RAB27B, RAB2A, RAB2B, RAB31, RAB32, RAB34, RAB35, RAB5A, RAB5B, RAB5C, RAB6A, RAB6D, RAB7A, RAB8A, RAB8B, RAB9A, RABAC1, RABGAP1, RAC1, RAC2, RACK1, RALA, RALB, RAN, RANBP1, RANBP10, RANBP9, RANGAP1, RAP1A, RAP1B, RAP1GDS1, RAP2B, RAP2C, RARS1, RBBP4, RBBP7, RBBP8NL, RBM39, RBMX, RBX1, RCC1, RCC2, RCN1, RDX, RECQL, REEP5, RFTN1, RGPD1, RHEB, RHOA, RHOB, RHOF, RHOG, RMND5A, RNF149, RNF167, RNF213, RNPS1, RP2, RPA1, RPA2, RPA3, RPF2, RPL10, RPL10A, RPL11, RPL12, RPL13, RPL13A, RPL14, RPL15, RPL17, RPL18, RPL18A, RPL19, RPL21, RPL22, RPL23, RPL23A, RPL24, RPL26, RPL27, RPL27A, RPL28, RPL29, RPL3, RPL30, RPL31, RPL32, RPL34, RPL35A, RPL36, RPL36A, RPL38, RPL4, RPL5, RPL6, RPL7, RPL7A, RPL8, RPL9, RPLP0, RPLP1, RPLP2, RPN1, RPS10, RPS11, RPS12, RPS13, RPS14, RPS15, RPS15A, RPS16, RPS17, RPS18, RPS19, RPS2, RPS20, RPS23, RPS24, RPS25, RPS26, RPS27, RPS27A, RPS27L, RPS3, RPS3A, RPS4X, RPS5, RPS6, RPS7, RPS8, RPS9, RPSA, RRAS, RRAS2, RRBP1, RRM1, RSL1D1, RSU1, RTCB, RTN3, RTN4, RUVBL1, RUVBL2, S100A10, S100A11, S100A13, S100A16, S100A4, S100A6, S100A8, SAA1, SAA4, SACS, SAMD8, SAR1B, SARS1, SCAMP3, SCARB1, SCARB2, SCGB3A2, SCN8A, SCPEP1, SCYL2, SDC1, SDC2, SDC4, SDCBP, SDF4, SDHAF2, SEC13, SEC16A, SEC22B, SEC23A, SEC23IP, SEC31A, SECTM1, SEMA3B, SEMA3C, SEMA3F, SEMA6D, SEMA7A, SEPTIN2, SEPTIN7, SEPTIN9, SERBP1, SERINC1, SERINC3, SERPIND1, SERPINE1, SERPINE2, SERPINH1, SET, SF3A1, SF3A3, SF3B1, SF3B2, SF3B3, SF3B4, SF3B5, SF3B6, SFPQ, SFT2D2, SGMS1, SGMS2, SHMT2, SIPA1, SKIC8, SLC11A2, SLC12A2, SLC12A4, SLC15A4, SLC16A1, SLC16A3, SLC16A6, SLC16A7, SLC17A5, SLC19A1, SLC1A1, SLC1A3, SLC1A4, SLC1A5, SLC20A1, SLC22A5, SLC22A8, SLC29A1, SLC2A1, SLC2A3, SLC30A1, SLC31A1, SLC35A2, SLC35B2, SLC35C1, SLC35F6, SLC38A1, SLC38A2, SLC38A5, SLC38A7, SLC38A9, SLC39A1, SLC39A10, SLC39A14, SLC39A3, SLC39A6, SLC39A8, SLC3A2, SLC43A3, SLC44A1, SLC44A2, SLC49A4, SLC4A1, SLC4A7, SLC4A9, SLC52A2, SLC6A6, SLC6A9, SLC7A1, SLC7A11, SLC7A2, SLC7A5, SLCO2A1, SLCO3A1, SMARCA2, SMARCA4, SMARCA5, SMARCC1, SMARCC2, SMARCD1, SMARCE1, SMC1A, SMC2, SMC3, SMC4, SMN1, SMOC1, SMPD1, SMS, SMURF1, SNAP23, SND1, SNRNP200, SNRNP40, SNRNP70, SNRPA1, SNRPB, SNRPB2, SNRPD1, SNRPD2, SNRPD3, SNRPE, SNRPG, SOD1, SON, SORD, SORL1, SPATA31D1, SPATA4, SPESP1, SPNS1, SPOCK1, SPPL2A, SPRR2D, SPTAN1, SPTBN1, SPTLC1, SQSTM1, SRGAP2C, SRGN, SRI, SRM, SRP14, SRP68, SRP72, SRP9, SRPX2, SRRM1, SRRM2, SRRT, SRSF1, SRSF10, SRSF11, SRSF2, SRSF3, SRSF6, SRSF7, SSBP1, SSC5D, SSRP1, ST13, STAM, STARD3, STARD3NL, STC2, STEAP3, STIP1, STK24, STOM, STRAP, STX10, STX12, STX4, STX6, STX7, STX8, STXBP2, SUB1, SULF2, SULT1E1, SUPT16H, SUPT5H, SURF4, SVEP1, SVIP, SYCE1, SYNCRIP, SYNGR2, SYPL1, SZT2, TACO1, TACSTD2, TADA2B, TAGLN2, TALDO1, TARDBP, TARS1, TAX1BP1, TBXA2R, TCOF1, TCP1, TCP11L2, TDRD7, TES, TFG, TFPI, TFRC, TGFB1, TGFBR1, TGFBR2, TGFBR3, TGM2, TGOLN2, THBS3, THOC2, THRAP3, THSD4, THY1, TIE1, TIMP1, TIMP3, TINAGL1, TKT, TLN1, TLN2, TM4SF1, TM7SF3, TM9SF1, TM9SF2, TM9SF3, TM9SF4, TMBIM1, TMED1, TMED10, TMED2, TMED3, TMED4, TMED5, TMED7, TMED9, TMEM106B, TMEM106C, TMEM127, TMEM132A, TMEM165, TMEM167A, TMEM185B, TMEM192, TMEM248, TMEM33, TMEM45A, TMEM47, TMEM59, TMEM87A, TMPO, TMSB4X, TNC, TNFAIP6, TNFRSF10A, TNFRSF10B, TNFRSF11B, TNFRSF12A, TNFRSF1A, TNFSF8, TNFSF9, TNIP1, TNPO1, TOLLIP, TOP1, TOP1MT, TOP2A, TOR1B, TP53BP1, TPBG, TPD52, TPD52L2, TPI1, TPM1, TPP2, TPR, TPT1, TRA2B, TRIM16, TRIM28, TRIP13, TSG101, TSKU, TSPAN14, TSPAN18, TSPAN2, TSPAN3, TSPAN4, TSPAN6, TSPAN8, TSPAN9, TTLL12, TTYH3, TUBA1C, TUBB3, TUBB4A, TUBB4B, TUBB6, TUBG1, TUBGCP2, TUBGCP3, TUFM, TUT4, TXN, TXNDC11, TYRP1, U2AF2, UBA1, UBA2, UBA6, UBAC2, UBAP2L, UBE2D3, UBE2L3, UBE2N, UBIAD1, UBR4, UBR5, UBTF, UGCG, UGDH, UGGT1, UGP2, ULK1, UMAD1, USO1, USP14, USP5, USP7, USP9X, UXS1, VAMP3, VAMP7, VAMP8, VANGL1, VAPA, VAPB, VARS1, VASN, VASP, VAT1, VCAM1, VCAN, VCL, VCP, VIM, VIRMA, VLDLR, VPS28, VPS35, VPS37B, VPS37C, VPS4B, VPS9D1, VTI1B, WARS1, WBP2, WDFY4, WDR1, WDR26, WDR77, WDR82, WLS, WNT5A, XPO1, XPO7, XPOT, XRCC5, XRCC6, XRN2, YARS1, YBX1, YES1, YIPF3, YIPF4, YKT6, YWHAB, YWHAE, YWHAG, YWHAH, YWHAQ, ZC3HAV1, ZDBF2, ZDHHC12, ZDHHC20, ZDHHC5, ZNF195, ZNF483, ZNRD2, ZZEF1

Column: 41467_2026_75742_MOESM3_ESM.xlsx-Supplementary_Data_2-Supplementary_Data_2_Enrichment_of_cargo_receptors; 41467_2026_75742_MOESM3_ESM.xlsx-Supplementary_Data_2-Unnamed_5; 41467_2026_75742_MOESM3_ESM.xlsx-Supplementary_Data_2-Unnamed_10; 41467_2026_75742_MOESM3_ESM.xlsx-Supplementary_Data_2-Unnamed_15; 41467_2026_75742_MOESM3_ESM.xlsx-Supplementary_Data_2-Unnamed_20; and 2 more
Genes (10): CALCOCO2, CCPG1, FTH1, FTL, GABARAPL2, MAP1LC3B, NBR1, NCOA4, SQSTM1, TAX1BP1

Column: 41467_2026_75742_MOESM3_ESM.xlsx-Supplementary_Data_5-Unnamed_5; 41467_2026_75742_MOESM3_ESM.xlsx-Supplementary_Data_5-Unnamed_10
Genes (94): ACACA, ACADL, ACADM, ACADS, ACADVL, ACAT1, ACLY, ACOT1, ACOT11, ACOT12, ACOT13, ACOT2, ACOT4, ACOT6, ACOT7, ACOT8, ACOT9, ACSBG1, ACSBG2, ACSL1, ACSL3, ACSL4, ACSL5, ACSL6, ACTB, AGK, AGPAT1, AGPAT2, AGPAT3, AGPAT4, AGPAT5, B2M, BDH1, BDH2, CPT1A, CPT1B, DECR1, DGAT1, ECHS1, ECI1, ELOVL1, ELOVL2, ELOVL3, ELOVL4, ELOVL5, ELOVL6, ELOVL7, GAPDH, GK, GK2, GK3, GPAM, GPAT2, GPAT4, GPD1, GPD1L, GUSB, HACD1, HACD2, HACD3, HACD4, HADH, HADHA, HADHB, HMGCL, HMGCLL1, HPRT1, HSD17B12, HSD17B3, LCLAT1, LPCAT4, LPIN1, LPIN2, LPIN3, MMUT, MOGAT1, MOGAT2, MOGAT3, OXCT1, PCCA, PCCB, PGK1, PPARD, PPIA, PRKAA2, PRKAB2, PRKAG2, RPL13A, RXRA, SCD5, TECR, TECRL, THEM4, THEM5
